Paper: PMC9513753
Source: Rummagene, which extracts columns of genes from supplementary tables. Genes are given as human symbols even where the study used another organism, and not in the table's order.

Column: v1.xml-Table_3-Gene
Genes (35): ALS2 ANG ANXA11 ATXN2 C9orf72 CCNF CFAP410 CHCHD10 CHMP2B DCTN1 DNAJC7 ELP3 FUS GLT8D1 GRN HNRNPA1 HNRNPA2B1 KIF5A LGALSL MATR3 NEFH NEK1 OPTN PFN1 SETX SOD1 SPG11 SQSTM1 TARDBP TBK1 TIA1 TUBA4A UBQLN2 VAPB VCP
